Paper: PMC9814092
Gene lists read by software from the paper's tables and supplementary files (Rummagene). Names were converted to human gene symbols, whatever the organism studied; row order is not kept.

Column: 42004_2020_Article_255.nxml--Cage
Caption: In Table **1**  The fitness values and properties of the final cagesC1C2C3C4C5C6C7C8C9C10C11C12C13C14C15C16C17C18C19C20
Genes (11): SUPT20H, C3, C5, C4A, C2, C6, C9, BBS9, PLAC8, C7, C12orf57
